Source: Rummagene, which extracts columns of genes from supplementary tables. Genes are given as human symbols even where the study used another organism, and not in the table's order.

Genes (15): FANCG TSC2 MET FANCE VHL FANCA GREM1 WRN MSH2 PTCH1 PTEN MLH1 FANCC MEN1 TSC1
Column: 1897-4287-3-3-129.nxml--Gene
Caption: the sixth and seventh decades of life, and are often diagnosed at incurable stages [**1**]  Genetic syndromes characterised by an increased risk of renal cancer (Familial Cancer Database - FACD, http://facd.uicc.org)VHLFHIT?TRC?METhMSH2hMLH1TSC1TSC2?PTENPTCHFANCAFANCCFANCDFANCGFANCEMEN1WRNCRAC1

Paper: PMC2837295
